Gene lists read by software from the paper's tables and supplementary files (Rummagene). Names were converted to human gene symbols, whatever the organism studied; row order is not kept.

Genes (24): APC, BRMS1, CDH1, CDH13, CDKN2A, DAPK1, DCC, DCLK1, DLEC1, EFEMP1, FHIT, KIF1A, KLK10, MGMT, NISCH, PYCARD, RARB, RASSF1, RASSF2, RUNX3, SEMA3B, SFRP1, TIMP3, ZMYND10
Column: oncotarget-08-31692.nxml--Gene
Caption: The results showed that the methylated P**1**  Associations between 28 methylated genes detected in blood samples and NSCLCP16RASSF1AAPCRARBDAPKCDH13FHITMGMTDCCP14CDH1RUNX3BLUSFRP1TMS1TIMP3DLEC1EFEMP1Dkk3BRMS1KLK10RASSF2DCLK1AIM1hOGG1KIF1ANISCHSEMA3B

Genes (20): BRMS1, CDH1, CDH13, CDKN2A, DAPK1, DCC, DCLK1, DLEC1, EFEMP1, FHIT, KIF1A, KLK10, NISCH, RASSF1, RASSF2, RUNX3, SEMA3B, SFRP1, TIMP3, ZMYND10
Column: oncotarget-08-31692-s002.docx-0-Gene
Caption: in Figure 1, and the detailed characteristics of the included studies are listed in **Supplementary Table 1**

Paper: PMC5458240
